Paper: PMC6926836
Source: Rummagene, which extracts columns of genes from supplementary tables. Genes are given as human symbols even where the study used another organism, and not in the table's order.

Column: ijerph-16-04750.nxml--PSQI_Subcomponents
Caption: ICC was used to examine the reliability between test and retest, as presented in **Table 1**  Test–retest reliability for PSQI-M global score and subcomponentsPSQI Global ScoreC1C2C3C4C5C7
Genes (5): C7, C3, C2, C5, C4A
